Paper: PMC8641155
Gene lists read by software from the paper's tables and supplementary files (Rummagene). Names were converted to human gene symbols, whatever the organism studied; row order is not kept.

Column: 12864_2021_8185_MOESM3_ESM.xlsx-Table_S2a-Unnamed_19
Caption: ALEs was greater than that in the number of SEs in both C1 and C**2**  Additional file 3
Genes (459): SMAD3 GLYCTK ADRM1 SLC30A5 COQ5 PDE5A MEF2A DAGLB SMIM19 PDCD2 TRIM16 SRGAP2 AKIP1 DBNL SP100 MRPL38 MAPRE2 SCMH1 DESI1 ABCC5 DYNC1H1 UBXN4 COX4I1 DHTKD1 CCDC88A GCNT2 XIAP ST13 CARD8 OTUB1 ATXN7L1 RTN2 ANTXR1 FDPS TRIR NEDD4L TONSL CFAP263 SIRT6 SCYL2 SPTBN1 PTPRF NR2C2 TGM2 OCEL1 ZNF671 TNFSF10 SRSF7 RILPL2 ESAM LRR1 GAK TUBB6 LAMP2 DDIAS USHBP1 GRB2 RPS24 GATD3 DPH1 TRPT1 SRCAP ACACA ALG2 CARM1 FOXP1 MINK1 PCGF3 LRRC20 RPL4 MXD3 EMC4 APBB3 FKBP1A AZIN1 RAP1B FANCG DUSP1 GOT2 SYNE1 ACIN1 RAPGEF2 HAX1 CD164 PPP1CC BCCIP HECTD1 TUT4 NID1 LPCAT4 PLEC STAT6 ACADVL TRAK1 BCL2L13 RBM19 ZNF616 METTL5 NDUFA10 IFI16 ENTREP1 VARS1 NBEAL2 TBL2 HLA-DPB1 MMP2 RSRP1 CLEC16A DNAJC25 TMEM11 FCGRT CYREN PTGS1 ADGRF5 TFPI SDF4 CDK10 RANGAP1 NTHL1 POMGNT1 PSMD8 CLTA SREBF1 BRAT1 SAYSD1 ARAP1 RPS3A RUVBL1 RAVER1 CHMP3 MED16 UGP2 NAV2 SIGMAR1 CCND3 CFAP410 COPS5 FARSA SEC16A ARHGDIA TMPO DNAJA1 KLHL42 HDAC7 DPH7 PELI1 PIDD1 SCRN1 UROD NIPA2 PLD3 BFAR DNM2 MFSD12 MFN2 CEP192 ANXA7 PPP3CB KIAA1191 VEPH1 PSPH SLC25A3 SPATS2L RHEB ARPC2 LANCL1 UGDH ZNF226 RAB29 AURKAIP1 PDE4D NUTF2 SRPX HEXB SLC38A10 SLC2A1 ATXN2L MICAL1 MTA1 DDX5 FANCA SECISBP2 PINK1 RPS2 DHX32 TOX2 GTF2H4 S100A13 HAS3 CHD3 COL18A1 WIZ ESD RCN3 PAK4 NCOA5 RARA HMGN2 R3HDM1 TJP2 NASP DUSP22 SEC23B FADS3 ILF3 KLHL21 CD34 IL1RAP ZBED3 UTP4 TCF3 SETD5 PDLIM4 MAP2 TMEM126B SLC19A1 CBFA2T2 BAZ2A NRP2 GPR137 SLC26A6 POLL PRDM5 C1orf159 OSBPL2 PLOD3 EIF4G2 CDK12 SBNO1 PSME2 RETSAT MICOS13 NUMB EFEMP1 ZMPSTE24 CASP6 ACSL3 SULF1 PDCD11 ECHDC1 CPNE1 FHL1 EPHA2 FYN CENPT FAHD2B PLXND1 CDC5L AGAP3 UNC45A TACC1 DNAJC18 CLDN15 CXCL16 RECK SRSF5 BSCL2 CDK4 DDX39A PHYKPL USP48 DNAJC10 PUM1 ABHD11 TEFM OAS2 RTN3 PIGT SRSF6 CD320 PIN4 DNHD1 MAZ RPL3 MBNL1 ERGIC3 BMP4 PRMT1 TNK2 PRMT5 LARP1 CCNI TTL WDSUB1 BRWD1 HP1BP3 DNMBP STOML2 SLC35B1 SYNPO NR1H2 ERAL1 MRPS22 ZNF598 SLC35E2B MYLK PHKG2 R3HDM4 SDCCAG8 IKBKB SLC25A36 JADE2 ALDH16A1 TEAD4 TXNDC9 RFNG TAP1 PRUNE1 CUTA DGKA MYCBP2 SNRNP70 GNAI2 ELOVL5 NSMCE1 CFLAR IREB2 RBM5 EHD2 TAOK3 PRICKLE4 BID SF3B1 RPUSD3 PRRC2B UBR4 FLYWCH2 MSMO1 HPF1 ACSS2 CEP68 HNRNPA1 L3MBTL1 ARFRP1 RNH1 VWA5A SYNGR2 TTLL3 HLA-A TAOK2 GUK1 ELOVL1 MDH1 ALKBH4 RELA CNN2 ADPGK KHDC4 CCDC25 TNPO2 EIF3I CBS SLC20A2 IKBIP ISCU RGS5 MRI1 STIM1 IDH2 HNRNPUL1 SORBS2 IFI27L2 EIF3H PLEKHH3 ARHGEF10 HMG20B PTBP1 RBM3 ASCC2 RPN2 JUP LUC7L3 QSOX1 PPDPF P4HB NAP1L1 IPO4 TNFRSF12A MAPKAP1 MORF4L2 LRRC8A LTBP3 MAPK3 NDUFS2 ORC6 C6orf62 KEAP1 VEZT METTL17 NDUFV1 PRMT2 SAMD4A MIB2 TNRC18 STK24 DDT TNFSF4 LAMP1 STAT3 MDK BCAT1 SUMF2 HNRNPU TCIRG1 FLYWCH1 INO80E PTTG1IP CNP BAP1 KMT5B COL5A1 MACF1 EIF6 LRP8 WFS1 MBIP CSNK1D VAT1 STK25 LRRFIP1 NPM1 SARAF DDX17 CLK4 HDGFL2 RNMT NOL3 SERPINB6 FBXL4 TRPV4 EPS15L1 ARL13B FILIP1 IRF3 ANGEL2 HBS1L FLNA CCT8 TMEM132A POLG ZNF235 IGF2BP3 U2AF1 DIDO1 TARBP2 GAA SZT2 HOXA10 REXO2 RPL13 ADD1 NMRK1 TADA3 H2AZ1 FLT1 KRT8 COX5A MDM2 SMARCA4

Column: 12864_2021_8185_MOESM3_ESM.xlsx-Table_S2b-Unnamed_19
Caption: ALEs was greater than that in the number of SEs in both C1 and C**2**  Additional file 3
Genes (291): SP2 NUP98 ZNF276 TIRAP HNRNPL AKAP9 MFN2 FAM24B PBLD PCDH1 CENPO TPD52L2 RACK1 GAB2 CIAO1 RPL10 GMPPA ALG3 ABCB6 CROCC TAOK3 FBL ATG16L2 BCAM WWOX CYP4V2 ZNF606 ARHGEF10 KIAA1191 DDAH1 ARFGEF1 FLT1 PAXBP1 ZSWIM8 TXNRD2 KLHDC10 VIPAS39 ASAP2 KMT5B ICE2 RPL13 EWSR1 CDCA3 NR2F2 ST6GAL1 NOP56 ARL4A GGPS1 TRIM33 SERPINE1 VWA5A TRMT2B ZNF461 HM13 ALDOA LAMP2 ACYP1 LONP1 CREM DDX39A PSMG4 UGP2 SLC75A1 HIP1R SPTBN1 PBRM1 PIN4 RPS24 ZBED11 ILF3 APLP2 ANXA2 LAMA4 ADPRM BUB3 FANCA EIF2D WEE1 BFAR XPO4 DDX17 MT1E TSC22D1 GPALPP1 WFS1 FAM177A1 LINS1 BCL2L13 COPS5 ZNF429 ATXN2L OGFOD2 ZNF280D APH1A HDAC7 ELOVL1 LUC7L3 TXN NRP2 UBAP2L ATP6V0D1 OBSCN TOR2A SH2D3C SNRNP70 TPM1 SIGMAR1 OAS2 MXD3 RNF213 NPHP1 FEZ1 SNX19 WDR36 ASCC3 ZNF580 POLL LRIF1 PUM2 TANK FLAD1 ZNF638 TCFL5 HINT1 HNRNPC HMGCS1 NOP53 SIN3B SAT1 TAOK2 PHTF1 SRPK2 NUDT22 CBS RPS12 KCTD17 CERCAM SLFN12 PCGF3 DUSP3 GNPDA2 BCAT1 MANBA LRRFIP1 IL4R DHRS1 NECAB3 SANBR RUSC1 CABIN1 EPOR TCF19 CTSB EIF4G1 ITGA5 TUBD1 DENND2B ACACA PML DENND5B SEMA3D ENTREP1 HBP1 CDK13 CHD9 PRMT2 USP48 WSB1 CAMK2G RPL31 DXO RGS3 TNFSF4 NFATC4 ZBTB1 ARAP1 RSRC2 BICD1 MICOS13 SMARCC2 HECTD3 GBA2 ACADVL NHLRC3 FILIP1 CNOT3 CROT ANKRD11 RPS2 MIB2 BCAP29 PRR3 TPM4 WDR20 RECK MACF1 RNF167 HEXB NEDD4L NELFCD IFFO1 TRIM4 TAP1 FBXO42 SHMT1 DNHD1 CHTF8 ZNF33A KIF13A PODXL TYRO3 FN1 WARS1 FRY PLEKHG5 ZXDC GSN BDP1 LUC7L VEGFA GLS FAM114A2 SRSF3 PCF11 FANCD2 CD68 FKBP1A ADD1 MPRIP FRA10AC1 GLE1 ZFYVE27 ACAD9 DROSHA SRGAP2 COA1 NPM1 ADARB1 BANF1 TELO2 NF1 EFEMP1 HHIP SREBF1 RANGRF USHBP1 SULF1 SUGP2 PDCD6 USP3 NASP TMED4 WTAP ZEB2 KANSL2 WASF3 MAP3K20 TONSL PCDH7 TNRC18 PCDH9 NSMCE1 MPDZ LARP1B FAM13A ODF2 OSBPL9 SDF2 CFH IPO4 MTHFD2L KIAA0586 MAPK8IP3 SRSF11 ARHGAP17 MYL6 ARGLU1 HAGHL PDE4DIP LIMS2 VAT1 PFN2 EIF4A2 IDH3B SYNC ELOVL5 ZPR1 TCF3 NUDT18 MSMO1 DST

Column: 12864_2021_8185_MOESM4_ESM.xlsx-Table_S3-Table_S3_Microexon_alteration_during_HUVEC_senescence_detected_by_VAST-TOOLS
Caption: all hypothetical splice junctions formed by the usage of annotated and unannotated splice sites [**3**]  Additional file 4
Genes (13): TEAD1 AP1B1 PSAP NAV2 RUNDC1 APBB2 STX16 INCENP MYO18A ABI1 PRUNE2 AP2M1 SPTAN1
